Source: Rummagene, which extracts columns of genes from supplementary tables. Genes are given as human symbols even where the study used another organism, and not in the table's order.

Genes (5): BDNF, FAAH, HPRT1, SLC18A1, SLC18A2
Column: TDCN_A_2413476_SM2841.docx-2-Gene

Paper: PMC11486062
